Paper: PMC5009430
Gene lists read by software from the paper's tables and supplementary files (Rummagene). Names were converted to human gene symbols, whatever the organism studied; row order is not kept.

Column: srep32525.nxml--land_use
Caption: and SOC fractions for each soil unit under cropland and grassland are given in **Table 2**  Depth of the A horizon, clay content, C input, OC amount of soil fractions (DOC = dissolved organic matter, SA = sand- and aggregate-associated SOM, POM = particulate organic matter, SC = silt- and clay-associated SOM less an inert fraction, rSOC = inert SOM) of major soil units in Bavaria under cropland (C) and grassland (G) (mean values ± standard deviation)CL2C1C3C4C6C7VGL1C2C5
Genes (7): C2, C3, C4A, C5, C6, C7, CYRIB
